Paper: PMC11520499
Source: Rummagene, which extracts columns of genes from supplementary tables. Genes are given as human symbols even where the study used another organism, and not in the table's order.

Column: 12864_2024_10911_MOESM1_ESM.xlsx-TableS4-Unnamed_1
Genes (16): CAMTA1, CAMTA2, CSRNP3, DACH2, HIVEP2, MYT1L, PEG3, POU6F1, RORB, TF, ZBTB18, ZMAT4, ZNF25, ZNF365, ZNF385B, ZNF540
